Source: Rummagene, which extracts columns of genes from supplementary tables. Genes are given as human symbols even where the study used another organism, and not in the table's order.

Genes (15): CACNA1H, CTCF, CXorf66, DIPK2B, DOCK9, GABARAPL1, GZF1, KALRN, PLA2G4D, PRPF6, PXDN, SCN4B, SLC35G1, TMEM8B, ZRANB1
Column: 1471-2105-15-35-S1.xls-Table_S6-Table_S6_Input_data_file_for_sample_SU070
Caption: et al. report three subclonal lineages for SU070, as indicated by the SNV colorings [**1**]  Additional file 1Supplementary tables. This file contains supplementary Tables S1 to S10  Click here for file

Genes (11): ACSM1, FLT3, GOLGA7B, KHNYN, NPHP4, NPM1, OLFM2, PYHIN1, RHCG, SMC1A, ZMYM3
Column: 1471-2105-15-35-S1.xls-Table_S7-Table_S7_Input_data_file_for_sample_SU048

Genes (15): BCL2L13, CARMIL1, COL24A1, DAZAP1, EXOC6B, GHDC, GPR158, HMCN1, KLHDC2, MAP2K1, NOD1, OCA2, PLAAT3, SAMHD1, SLC12A1
Column: 1471-2105-15-35-S1.xls-Table_S8-Table_S8_Input_data_file_for_sample_CLL077

Genes (11): ARHGAP29, EGFR, GSE1, IRF4, KIAA0319L, KLHL4, MED12, PILRB, RBPJ, SIK1, U2AF1
Column: 1471-2105-15-35-S1.xls-Table_S9-Table_S9_Input_data_file_for_sample_CLL006

Genes (20): ADAD1, AMTN, APBB2, ASXL1, ATM, BPIFC, CHRNB2, CHTF8, FAT3, HERC2, IL11RA, MTUS1, MUSK, NPY, NRG3, PLEKHG5, SEMA3E, SF3B1, SHROOM1, SPTAN1
Column: 1471-2105-15-35-S1.xls-Table_S10-Table_S10_Input_data_file_for_sample_CLL003

Paper: PMC3922638
